Paper: PMC3893784
Source: Rummagene, which extracts columns of genes from supplementary tables. Genes are given as human symbols even where the study used another organism, and not in the table's order.

Column: MI2013-423407.nxml--Cytokines_Chemokines
Genes (16): CCL2, EGF, CCL5, IL6, IL3, IL7, IL2, IL4, IL10, IL13, IL1B, IL5, IL15, VEGFA, CXCL10, IL17A
